Paper: PMC7414858 (part 11 of 15)
Gene lists read by software from the paper's tables and supplementary files (Rummagene). Names were converted to human gene symbols, whatever the organism studied; row order is not kept.

Column: 41467_2020_17405_MOESM6_ESM.xlsx-Union_DE_proteins-Unnamed_1
Caption: The GCN was comprised of 24,865 genes and 29 modules (Fig. 1b, Supplementary Data **3**)  Supplementary Data 3
Genes (998): AAK1, ABAT, ABHD14B, ABI2, ABLIM2, ABR, ACO2, ACOT7, ACP1, ACTN1, ACTN2, ACTN4, ACTR3, ADAM23, ADCYAP1R1, ADD2, ADD3, ADH5, ADIRF, ADRM1, AFG3L2, AGAP2, AGK, AGL, AGRN, AHNAK, AIFM1, AIP, AK1, AK5, AKAP5, AKR1A1, AKR1B1, AKR1C1, AKT3, ALAD, ALDH1A1, ALDH1L1, ALDH3A2, ALDH5A1, ALDH7A1, ALDH9A1, ALDOA, ANK2, ANKFY1, ANKS1B, ANP32A, ANXA1, ANXA11, ANXA2, ANXA4, ANXA5, AP2A1, AP2A2, AP2B1, AP2M1, AP2S1, AP3B2, AP3D1, AP3M2, APEH, APEX1, APOA1, APOE, APOO, APP, AQP4, ARF3, ARF5, ARFGAP1, ARHGAP1, ARHGAP23, ARHGAP26, ARHGEF7, ARL15, ARL3, ARL8B, ARPC4, ARPC5, ARPC5L, ARRB1, ASAH1, ASS1, ATCAY, ATG3, ATL1, ATOX1, ATP1A1, ATP1A3, ATP1B1, ATP2B2, ATP5F1A, ATP5F1B, ATP5F1C, ATP5F1D, ATP5IF1, ATP5MF-PTCD1, ATP5MG, ATP5MK, ATP5PB, ATP5PD, ATP5PF, ATP5PO, ATP6V0A1, ATP6V0D1, ATP6V1A, ATP6V1B2, ATP6V1C1, ATP6V1D, ATP6V1E1, ATP6V1F, ATP6V1G2, ATP6V1H, ATP8A1, ATP9A, AUH, BAG3, BAIAP2, BANF1, BASP1, BCL2L13, BDH1, BDH2, BLVRB, BRK1, BSCL2, BSN, C11orf68, C1QBP, C1QC, C4B, CA2, CA4, CACNA2D1, CADM1, CADM2, CADM3, CADPS, CALB1, CALB2, CALR, CAMK4, CAMKK2, CANX, CAP2, CAPG, CAPN1, CAPN2, CAPNS1, CAPS, CARMIL2, CASKIN1, CAT, CAVIN1, CBR1, CBS, CCDC136, CCK, CCNY, CCT2, CCT4, CCT6A, CD200, CD44, CD47, CD59, CD99, CDC42, CDC50A, CDH13, CDH2, CDK5, CEND1, CFL1, CHCHD3, CHCHD6, CHDH, CHGB, CHL1, CHMP5, CIT, CLIC1, CLIC4, CLTA, CLU, CMBL, CNDP2, CNN3, CNTN1, COASY, COMMD9, COPA, COPS3, COPS8, CORO1A, CORO2B, COTL1, COX4I1, COX5A, COX5B, COX6A1, COX6B1, COX7A2, COX7A2L, COXFA4, CPE, CPLX1, CPLX2, CPNE3, CPNE4, CPNE5, CPNE6, CRACDL, CRAT, CRIP2, CRMP1, CROCC, CRYL1, CRYM, CS, CSRP1, CSTB, CTBP1, CTNNA2, CTNNB1, CTNND2, CTSB, CTSD, CTTN, CYB5R3, CYC1, CYCS, CYFIP1, CYRIA, CYRIB, CZIB, DAAM2, DARS1, DBI, DBNL, DBT, DCLK1, DCTN2, DDAH2, DDOST, DDX39B, DGKB, DHX9, DIRAS1, DIRAS2, DKK3, DLAT, DLD, DLG1, DLG2, DLG3, DLG4, DLGAP1, DLST, DMD, DMTN, DMXL2, DNAJC11, DNAJC5, DNAJC6, DNM1, DNM1L, DNM3, DNPEP, DNPH1, DPP6, DPYSL3, DPYSL4, DPYSL5, DST, DSTN, DTD1, DTNA, DUSP3, DYNC1I1, DYNC1I2, DYNC1LI1, DYNLRB1, ECHS1, EEF1A1, EEF1A2, EEF1G, EEF2, EFHD2, EHD1, EHD3, EIF3A, EIF3I, EIF4A1, EIF4B, EIF6, ENAH, ENO1, ENO2, ENSA, EPB41L2, EPB41L3, EPDR1, EPHA4, EPHX1, EPN1, EPS15L1, ERC2, ERLIN2, ESD, ETFA, ETFB, EZR, F3, FABP5, FABP7, FAH, FAHD1, FAM169A, FARP1, FARSA, FARSB, FASN, FBXL18, FBXO2, FBXO41, FDXR, FECH, FERMT2, FGF1, FHL1, FIS1, FKBP2, FMNL2, FNTA, FSCN1, FSD1, FTH1, FTL, FUBP1, FXYD1, FXYD6, G3BP2, GABARAPL2, GABBR1, GABRA1, GABRB1, GABRB3, GABRG2, GANAB, GAP43, GAPDH, GAS7, GBE1, GDA, GDAP1, GDI2, GFAP, GFRA2, GID8, GJA1, GJB6, GLO1, GLS, GLUD1, GLUL, GM2A, GMPR, GNA13, GNAI1, GNAO1, GNAQ, GNAS, GNAZ, GNB4, GNB5, GNG12, GNG2, GNG4, GNG7, GNL1, GNPDA1, GOT1, GPHN, GPM6B, GPR158, GPRIN1, GRB2, GRHPR, GRIA2, GRIA3, GRIN2B, GRM3, GSN, GSTM2, GSTP1, GYG1, H1-0, H1-10, H1-4, H2AC19, H2AC21, H2AZ2, H3-7, HACD3, HADHA, HADHB, HAPLN1, HAPLN2, HAPLN4, HDGF, HDGFL3, HEBP2, HEPACAM, HGS, HINT1, HK1, HLA-A, HMGB1, HMOX2, HNMT, HNRNPA1, HNRNPC, HNRNPH1, HNRNPH3, HNRNPK, HNRNPR, HNRNPU, HNRNPUL2, HOMER1, HOPX, HPCA, HPCAL1, HPRT1, HSD17B4, HSP90AB1, HSP90B1, HSPA12A, HSPA12B, HSPA1B, HSPA2, HSPA4L, HSPA5, HSPA8, HSPB1, HSPB6, HSPD1, HSPE1, HTRA1, IARS1, IARS2, IDH1, IDH2, IDH3A, IDH3B, IDH3G, IDI1, IGSF8, ILF2, ILK, IMMT, INA, IPO9, IQGAP1, IRGQ, ISCU, ISOC1, ITGB1, ITGB8, ITPKA, ITSN1, JPT1, KCTD12, KIAA0513, KIF21A, KIF5B, KIF5C, KPNA4, KPNB1, KRAS, KTN1, LAMB2, LAMC1, LAMP1, LANCL2, LASP1, LCP1, LDHA, LDHB, LETM1, LGALS1, LGALS3, LGALSL, LGI1, LHPP, LIN7C, LINGO1, LMAN1, LMNA, LRP1, LRPPRC, LRRC40, LRRC47, LRRC57, LTA4H, LY6H, LYRM4, LZIC, MACF1, MACROH2A1, MADD, MAL2, MAOB, MAP1A, MAP1B, MAP1LC3A, MAP1S, MAP2, MAP2K2, MAP2K4, MAP6, MAP7D1, MAPK1, MAPK10, MAPK3, MAPRE3, MAPT, MBP, MCU, MDH1, MDH2, ME3, MECP2, MGLL, MGST3, MLC1, MPV17, MSN, MT-ATP6, MT-CO1, MT-CO2, MT-ND1, MT-ND2, MT-ND5, MTAP, MTARC2, MTCH2, MTHFD1, MTSS2, MTX2, MYH9, MYL6, NADK2, NAGK, NAMPT, NAPG, NARS1, NAXD, NBEA, NCALD, NCAM1, NCAM2, NCKAP1, NCKIPSD, NCLN, NDRG4, NDUFA10, NDUFA11, NDUFA12, NDUFA13, NDUFA2, NDUFA5, NDUFA6, NDUFA7, NDUFA8, NDUFA9, NDUFB10, NDUFB11, NDUFB3, NDUFB4, NDUFB5, NDUFB6, NDUFB7, NDUFB8, NDUFB9, NDUFS1, NDUFS2, NDUFS3, NDUFS4, NDUFS5, NDUFS6, NDUFS7, NDUFS8, NDUFV1, NDUFV2, NDUFV3, NEBL, NECAB1, NECAB2, NECAP1, NECTIN1, NEGR1, NFS1, NFU1, NGEF, NHERF1, NIPSNAP1, NIPSNAP2, NNT, NPEPPS, NPTXR, NQO1, NRBP1, NRGN, NRN1, NT5DC3, NTM, NUCLEOLIN, NUDT5, NUMA1, NUTF2, OGDH, OGDHL, OLA1, OLFM1, OPA1, OPCML, OTUB1, OXCT1, OXR1, PACSIN1, PACSIN2, PADI2, PAFAH1B3, PAK1, PAK3, PANK4, PARP1, PARVA, PBXIP1, PCDH1, PCLO, PDCD5, PDCD6, PDCD6IP, PDE2A, PDHA1, PDHB, PDHX, PDIA3, PDIA6, PDK2, PDK3, PDLIM5, PDXP, PEA15, PEPD, PEX5L, PFDN2, PFDN5, PFKFB2, PFKP, PFN1, PFN2, PGAM2, PGD, PGLS, PGM1, PGM2, PGM2L1, PGM3, PGP, PHACTR1, PHGDH, PHPT1, PI4KA, PICK1, PIN1, PIP5K1C, PITHD1, PKIA, PKM, PLCB1, PLCD1, PLCD3, PLEC, PLPP3, PLS3, PLXNA1, PLXNA4, PLXNB1, PLXNB2, PMPCA, PMPCB, PMVK, PNPO, PON2, PPFIA3, PPIA, PPIL1, PPM1H, PPME1, PPP1CC, PPP1R1B, PPP1R2, PPP1R7, PPP1R9B, PPP2R1A, PPP2R5D, PPP2R5E, PPP5C, PPT1, PRCP, PRDX1, PRDX3, PRDX5, PRDX6, PREP, PRKACA, PRKAR1A, PRKAR1B, PRKCA, PRKCE, PRKRA, PRMT1, PRMT5, PRNP, PRR36, PRRT2, PRRT3, PSAP, PSAT1, PSMA3, PSMA4, PSMA6, PSMA7, PSMB4, PSMC4, PSMD1, PSMD6, PSME1, PTBP1, PTGDS, PTGES2, PTGR1, PTGR2, PTK2B, PTRHD1, PURA, PYGB, PYGM, RAB11FIP5, RAB18, RAB2A, RAB31, RAB35, RAB3A, RAB3GAP1, RAC1, RALA, RALY, RAN, RAP1B, RAP1GAP2, RAP2A, RAP2B, RAPGEF2, RAPGEF5, RASAL1, RBBP4, RBBP7, RBP1, RDX, REEP2, RGS6, RGS7, RHOB, RIDA, RNH1, ROCK2, ROGDI, RPH3A, RPL12, RPL14, RPL31, RPL7, RPL9, RPN1, RPN2, RPS18, RPS20, RPS24, RPS6KA2, RPS8, RRAGA, RTCB, RTN1, RTN3, RTN4, RTRAF, RUFY3, RUVBL1, RUVBL2, S100A10, S100A11, S100A4, S100B, SACM1L, SAMM50, SARS2, SBF1, SCAI, SCAMP3, SCCPDH, SCG2, SCG5, SCN2A, SCRN1, SDHA, SDHB, SEC14L2, SELENBP1, SEMA4D, SERPINB6, SERPINI1, SF3B3, SFPQ, SFXN1, SGIP1, SGTB, SH3BGRL, SH3BGRL2, SH3GL1, SH3GLB2, SHANK3, SHC3, SIRPA, SLC1A2, SLC1A3, SLC24A2, SLC25A11, SLC25A12, SLC25A13, SLC25A22, SLC25A27, SLC25A3, SLC25A4, SLC25A5, SLC25A6, SLC2A3, SLC30A3, SLC3A2, SLC44A2, SLC4A10, SLC6A17, SLC9A1, SMAP1, SMAP2, SMC1A, SNAP25, SNAP91, SNCA, SNCB, SNCG, SNRNP70, SNTA1, SNTB1, SNX3, SOD1, SPARCL1, SPP1, SPR, SPTAN1, SPTBN2, SRCIN1, SRGAP3, SRI, SRR, SRSF3, STAM, STAT1, STAT3, STK32C, STMN1, STMN2, STX1A, STX1B, STX4, STXBP1, STXBP5L, SUCLA2, SUCLG1, SUCLG2, SULT4A1, SUN2, SV2A, SV2B, SYN2, SYN3, SYNGAP1, SYNGR1, SYNJ1, SYNM, SYNPO, SYNPR, SYP, SYT1, SYT12, SYT7, TAF15, TAGLN2, TAGLN3, TARDBP, TBC1D10B, TBC1D24, TBCB, TCP1, TECPR1, TECR, THNSL1, THY1, TJP1, TJP2, TKT, TLN1, TMEM126A, TMEM65, TMOD1, TMT1A, TNC, TNS1, TOLLIP, TOM1L2, TOMM70, TPD52, TPI1, TPP1, TPPP, TPPP3, TRA2B, TRAP1, TRAPPC3, TSFM, TSPAN7, TUBA1B, TUBA4A, TUBA8, TUBAL3, TUBB2B, TUBB3, TUBB4B, TUFM, TXNRD1, UBA1, UBA6, UBE2D3, UBE2K, UBE2N, UBQLN1, UBXN6, UFL1, UGP2, UQCRB, UQCRC1, UQCRC2, UQCRFS1, UQCRH, UQCRQ, USP14, UTRN, VAC14, VAPB, VAT1, VCAN, VCL, VCP, VDAC1, VDAC2, VDAC3, VGF, VIM, VPS13C, VPS29, VPS35, VSNL1, WASF1, WASL, WBP2, WDR1, WDR44, WDR7, XPO1, XPOT, XRCC5, XRCC6, YARS1, ZC2HC1A, ZYX

Column: 41467_2020_17405_MOESM6_ESM.xlsx-Gene_BN-Gene_only_Bayesian_Network
Caption: The GCN was comprised of 24,865 genes and 29 modules (Fig. 1b, Supplementary Data **3**)  Supplementary Data 3
Genes (2335): A2M, A2ML1, AACS, AARS1, AARS2, AASS, ABCB1, ABCC2, ABCC9, ABHD11, ABHD12, ABHD14A, ABHD14A-ACY1, ABHD17A, ABL1, ABLIM1, ABLIM3, ABRAXAS1, ACAA2, ACACB, ACAD8, ACAD9, ACADM, ACADS, ACADSB, ACADVL, ACAT1, ACAT2, ACBD7, ACCS, ACER3, ACHE, ACIN1, ACKR5, ACLY, ACO2, ACOT2, ACOT7, ACP1, ACP2, ACP4, ACSL3, ACSL4, ACSL5, ACSM5, ACSS1, ACTB, ACTG1, ACTL6B, ACTN1, ACTN2, ACTN3, ACTR1B, ACVR1B, ADA2, ADAM11, ADAM33, ADAMTS2, ADAMTS8, ADAMTSL3, ADAR, ADCY1, ADCY10, ADCY3, ADCY4, ADCY5, ADCY6, ADCY7, ADCY9, ADCYAP1, ADCYAP1R1, ADD2, ADD3, ADGRE5, ADGRF5, ADH5, ADI1, ADPRM, ADSS2, AFDN, AFF1, AFF4, AFMID, AGK, AGL, AGPAT1, AGPAT3, AGPAT5, AHCTF1, AHCYL1, AHNAK, AHNAK2, AHSA1, AK2, AK5, AK6, AK8, AK9, AKAP19, AKAP7, AKIRIN2, AKR1C1, AKT1, AKT1S1, AKT2, AKT3, ALAD, ALDH18A1, ALDH2, ALDH3B1, ALDH6A1, ALDH9A1, ALDOA, ALDOC, ALG1, ALKBH6, ALOX5, ALX4, ALYREF, AMD1, AMOT, AMT, AMY2B, ANAPC11, ANGPT1, ANK2, ANK3, ANKFY1, ANKH, ANKRD24, ANKRD36B, ANTXR1, ANXA11, ANXA3, AOC2, AOX1, AP2A1, AP2A2, AP2B1, AP2M1, AP2S1, APAF1, APBA2, APBB1, APC2, APEH, APMAP, ARAP3, AREL1, ARF1, ARFGAP3, ARFRP1, ARG2, ARHGAP15, ARHGAP22, ARHGAP26, ARHGAP32, ARHGAP35, ARHGAP42, ARHGAP44, ARHGAP5, ARHGDIA, ARHGDIB, ARHGDIG, ARHGEF1, ARHGEF11, ARHGEF12, ARHGEF2, ARHGEF25, ARHGEF7, ARK2C, ARL4D, ARL6IP4, ARL6IP6, ARMCX4, ARNT2, ARPC1B, ARPC2, ARPC4, ARPC5L, ARRB1, ARRB2, ARSK, ARVCF, ASB13, ASCC1, ASH1L, ASIC2, ASL, ASNS, ASPA, ASPHD1, ASPHD2, ASTN1, ASXL1, ASXL2, ATCAY, ATF2, ATF4, ATF6B, ATIC, ATL3, ATM, ATP10D, ATP11C, ATP1A1, ATP1A2, ATP1A3, ATP1B1, ATP1B2, ATP2A1, ATP2A2, ATP2B2, ATP2B3, ATP5MF, ATP5MF-PTCD1, ATP5PD, ATP6V0B, ATP6V0D1, ATP6V0E1, ATP6V0E2, ATP6V1B1, ATP9B, ATPSCKMT, AXIN1, AXIN2, AZIN2, B3GALNT2, B3GALT2, B3GLCT, B4GALNT1, B4GALT1, BABAM1, BABAM2, BAD, BAIAP2, BAZ1A, BBOX1, BBS2, BCAR1, BCAS4, BCAT1, BCAT2, BCHE, BCKDHB, BCL2L1, BCO2, BDH1, BECN1, BEGAIN, BEND5, BEX3, BEX4, BEX5, BHMT, BICRAL, BIRC2, BLOC1S1, BMP2K, BMPR1A, BMPR1B, BMPR2, BNIP2, BNIP3, BOLA3, BORCS8, BPIFB1, BPNT2, BPTF, BRAF, BRCA1, BRD7, BRINP2, BRSK1, BTG1, BTG3, BTK, BTN3A2, BTN3A3, BUD23, C18orf54, C1orf122, C1orf21, C2CD2, C2CD4C, C4A, C4B, C5, C9orf85, CA11, CA4, CA5B, CACNA1E, CACNB1, CAD, CALM1, CALM2, CALY, CAMK1D, CAMK2B, CAMK2D, CAMK4, CAMSAP1, CAPN7, CARD8, CARM1, CARNS1, CASC3, CASP1, CASP2, CAT, CAV1, CBFB, CBL, CBLB, CBR1, CBR3, CBS, CBX5, CC2D2A, CCDC117, CCDC121, CCDC18, CCDC184, CCDC50, CCDC51, CCDC6, CCDC7, CCDC71, CCDC88A, CCM2, CCNA2, CCND1, CCNL1, CCR1, CCR10, CCSER1, CD2AP, CD302, CD34, CD38, CD4, CD5, CD58, CD59, CDC14A, CDC25B, CDC25C, CDC37, CDC42, CDH2, CDIPT, CDK2AP1, CDK5, CDK5R1, CDKN1A, CDKN1C, CDKN2A, CDKN2D, CDYL, CEBPA, CEBPG, CEL, CELF2, CEP162, CEP192, CEP85L, CEP95, CEPT1, CERK, CERS1, CERS2, CERS3, CERS6, CES2, CES4A, CFAP46, CFAP54, CFAP70, CFL1, CFL2, CFLAR, CGN, CGREF1, CHD8, CHID1, CHKB, CHLSN, CHMP2A, CHORDC1, CHPT1, CHRM1, CHRNB2, CHST2, CILK1, CKMT1B, CLASP1, CLCC1, CLDN11, CLDN12, CLDN16, CLDN22, CLDN5, CLEC2D, CLEC2L, CLIC4, CLPB, CLSTN1, CLSTN2, CLSTN3, CLTB, CLTC, CMPK1, CMTM4, CMTR1, CNDP1, CNDP2, CNN3, CNOT1, CNOT4, CNOT6, CNOT8, CNPY2, CNTFR, CNTNAP1, COBL, COL11A2, COL24A1, COL26A1, COL4A6, COL5A1, COL5A2, COLEC11, COMT, COPG2, COPS9, COQ4, COX20, COX4I1, COX5B, COX6A1, COX8A, CPAP, CPEB1, CPLX2, CPNE3, CPOX, CPQ, CPT1B, CPT1C, CRACDL, CREB1, CREB5, CREBBP, CREM, CRH, CRHR1, CRK, CRMP1, CRTAC1, CRTC1, CRTC3, CS, CSAD, CSF1R, CSF2RB, CSF3R, CSNK1A1, CSNK1D, CSNK1E, CSTPP1, CTBS, CTNNA1, CTNNA2, CTNNA3, CTNNB1, CTNNBIP1, CTPS2, CTSD, CUEDC2, CUTA, CX3CR1, CXCL12, CXCR2, CXCR4, CXXC4, CXXC5, CYB561D1, CYBRD1, CYC1, CYCS, CYFIP2, CYLD, CYP27A1, CYP2A6, CYP2U1, CYP3A4, CYP3A5, CYP3A7, CYP46A1, CYP51A1, CYP7B1, CYTH2, CYTH4, DAAM2, DAG1, DAO, DAPK1, DAPK3, DARS1, DAZAP1, DCAF1, DCAF11, DCAF7, DCK, DCN, DCX, DDB1, DDI2, DDO, DDOST, DDT, DDTL, DDX39B, DDX60, DDX60L, DFFA, DGAT1, DGKA, DGKB, DGKE, DGKH, DGKI, DGKQ, DGKZ, DHRS1, DHRS4L2, DIABLO, DIAPH1, DIAPH2, DIAPH3, DIMT1, DIPK1B, DLAT, DLD, DLG1, DLG4, DLGAP1, DLX1, DMD, DNA2, DNAAF11, DNAH9, DNAJA1, DNAJC3, DNAJC5, DNM1, DNMT1, DNMT3A, DOC2A, DOCK1, DOCK2, DOCK3, DOCK7, DOT1L, DPH2, DPH3, DPM2, DPYD, DPYSL3, DRAP1, DRC5, DRD1, DRD2, DRP2, DTD1, DUSP19, DUSP22, DUSP4, DUSP6, DVL1, DVL2, DYNLL2, DYSF, EAF1, EARS2, EBNA1BP2, ECHDC1, ECI2, ECM2, ECSIT, EDF1, EDNRB, EEF1A1, EEF1AKMT1, EEF2, EFCAB13, EFCAB14, EFEMP1, EFNA1, EFNA5, EFNB2, EFNB3, EGFL7, EGFR, EHD3, EHMT1, EHMT2, EIF1AX, EIF1AY, EIF1B, EIF2AK3, EIF2B5, EIF2S1, EIF2S2, EIF2S3, EIF3A, EIF3C, EIF3E, EIF3G, EIF3I, EIF3J, EIF3K, EIF4A1, EIF4A2, EIF4E, EIF4G2, EIF4G3, EIF4H, EIF5, EIF5A, EIF6, ELAVL1, ELL, ELOVL2, ELOVL6, EMCN, EML6, ENAH, ENHO, ENO2, ENOPH1, ENPP2, ENTPD4, ENTPD6, EP300, EPB41L1, EPB41L3, EPB41L4B, EPCIP, EPHA7, EPHB3, EPHB4, EPHX2, EPM2A, EPN3, EPRS1, EPS8, EPSTI1, ERBB3, ERBB4, ERBIN, ERCC4, ERLIN2, ERMP1, ERP29, ESCO1, ESR1, ESR2, ETF1, ETFA, ETFB, ETNPPL, EVC2, EWSR1, EXOC3, EXOSC10, EXOSC3, EXOSC4, EZH1, EZR, F11R, FAAH, FAAP20, FADD, FAM117B, FAM120C, FAM131A, FAM131B, FAM171A1, FAM227A, FAM228B, FAM89A, FARSA, FAS, FASN, FASTKD1, FAT1, FBLL1, FBXO24, FCGR1A, FCGR2A, FCGR3A, FDFT1, FDX2, FERMT2, FGD1, FGD4, FGF2, FGFR3, FGGY, FGR, FH, FIBP, FIS1, FKBP4, FKBP8, FLNA, FLNB, FLNC, FLT1, FLT4, FMO4, FMR1, FN1, FNDC3A, FNDC4, FOS, FOSB, FOXE1, FOXJ1, FOXM1, FOXN3, FOXO1, FOXO3, FOXO4, FRAT1, FUT5, FUT8, FUT9, FXR1, FXR2, FYN, FZD1, FZD3, FZD4, FZD5, FZR1, G6PC3, GAA, GAB1, GAB2, GABBR1, GABBR2, GABRG1, GAD1, GAD2, GADD45A, GADD45B, GAL3ST1, GALNS, GALNT1, GALNT11, GALNT17, GALNT2, GALNT4, GALNT9, GAMT, GAN, GANC, GAP43, GAPDH, GAS2L3, GAS7, GASK1B, GATAD2B, GATC, GATD3, GBA1, GBA2, GCDH, GCLC, GCNT4, GCSH, GDA, GDI1, GFAP, GFOD1, GFOD2, GGCT, GGT1, GHR, GJA1, GJD2, GK, GLI2, GLI3, GLO1, GLS, GLUD1, GLUL, GLYCTK, GMNN, GMPPB, GMPS, GNA11, GNA12, GNA13, GNAI1, GNAI2, GNAI3, GNAO1, GNAQ, GNAS, GNAZ, GNB2, GNB3, GNG10, GNG11, GNG12, GNG2, GNG3, GNG4, GNG7, GNPDA1, GNPDA2, GNPTG, GOLGA8A, GOLGA8M, GOLIM4, GOLPH3L, GOLT1A, GOT2, GPAA1, GPAM, GPAT4, GPCPD1, GPD1L, GPHN, GPI, GPR162, GPR61, GPSM2, GPT2, GPX4, GPX8, GRAMD1B, GRAMD2B, GRB2, GRHPR, GRIA1, GRIA2, GRIN1, GRIN2A, GRIN3A, GRIPAP1, GRK2, GRM1, GRM5, GRN, GSDMD, GSK3B, GSPT1, GSPT2, GSS, GSTA4, GSTM2, GSTO1, GSTP1, GSTT2B, GSTZ1, GTF2A1L, GTF2F1, GTF2H3, GTF3C4, GUCY1A1, GUCY1B1, GUCY2D, GUK1, GXYLT1, GYG1, GYS1, H2AZ2, H6PD, HAAO, HABP4, HACD2, HACD3, HACD4, HADHA, HAGH, HARS1, HAUS4, HAUS7, HCK, HCLS1, HEATR5A, HECA, HECTD2, HECW1, HEPH, HES4, HEXA, HHIP, HIBCH, HIF1A, HIGD1B, HIPK1, HIVEP2, HK1, HK3, HLA-DOA, HMBOX1, HMCES, HMGCL, HMGCLL1, HMGCR, HMGCS1, HNRNPA1, HNRNPUL2, HOMER1, HOPX, HPCA, HPRT1, HPSE2, HRAS, HS6ST1, HS6ST3, HSD11B1L, HSD11B2, HSD17B12, HSD17B7, HSD17B8, HSD3B1, HSD3B2, HSDL2, HSP90AA1, HSP90AB1, HSPA4, HSPB2, HSPB3, HSPH1, HYAL2, ICA1, ICAM1, ICAM3, ICAM5, ID4, IDH2, IDH3A, IDH3B, IDH3G, IFI16, IFI44, IFI44L, IFNAR1, IFNAR2, IFT27, IFT70A, IGF1, IGF1R, IGF2, IGFBP5, IGSF8, IK, IKBKB, IL10RA, IL13RA1, IL15RA, IL17RD, IL18R1, IL18RAP, IL4R, IL6R, IL6ST, ILRUN, IMP3, IMPA1, IMPDH1, INO80D, INO80E, INPP4A, INPP4B, INPP5D, INPP5E, INPP5J, INPPL1, INSRR, INTS10, INTS7, IP6K1, IP6K2, IP6K3, IPMK, IPO9, IQCK, IQCN, IQGAP1, IQGAP2, IQGAP3, IRAK3, IRF3, IRF7, IRF9, IRS1, ISYNA1, ITGA2, ITGA2B, ITGA5, ITGA6, ITGA9, ITGAL, ITGB1, ITGB3, ITGB4, ITGB5, ITGB8, ITK, ITPK1, ITPKB, ITPKC, ITPR1, ITPR2, ITPR3, ITPRID2, ITSN1, IVD, JAK3, JAKMIP1, JAM3, JMJD4, JMJD7-PLA2G4B, JSRP1, KALRN, KAT2B, KAT6A, KAT8, KATNA1, KCNA2, KCNA6, KCNB1, KCNF1, KCNH1, KCNJ10, KCNJ2, KCNJ9, KCNK2, KCNMA1, KCNN2, KCNQ3, KCTD1, KCTD17, KCTD21, KDR, KDSR, KIAA1958, KIF17, KIF1B, KIF2A, KIF3A, KIF3C, KIF7, KIT, KLF4, KLHDC9, KLHL15, KMT2A, KMT2C, KMT2D, KMT2E, KMT5C, KRIT1, L1CAM, LAMA5, LAMB1, LAMB2, LAMC1, LAMTOR4, LAP3, LARP4B, LAT, LATS1, LATS2, LCOR, LDHB, LEMD2, LEPR, LEPROT, LGMN, LIAS, LIFR, LIMK1, LIMK2, LIMS1, LIN7B, LIX1, LOC730098, LPCAT2, LPL, LPXN, LRAT, LRCH3, LRP2, LRP5, LRP6, LRPAP1, LRRC8A, LRRCC1, LRRIQ1, LRTM2, LSM4, LTA4H, LURAP1, LUZP1, LY6H, LY96, LYPLA1, MAD1L1, MADD, MAF, MAGED1, MAGED2, MAGEE1, MAGI1, MAGT1, MALT1, MAN1A1, MAN1A2, MAN1B1, MAN2A2, MAOA, MAOB, MAP1LC3A, MAP2K1, MAP2K2, MAP2K3, MAP2K4, MAP3K1, MAP3K11, MAP3K2, MAP3K20, MAP3K3, MAP3K5, MAP3K7, MAP3K9, MAPK1, MAPK10, MAPK11, MAPK12, MAPK13, MAPK1IP1L, MAPK8IP1, MAPK8IP2, MAPK8IP3, MAPK9, MAPRE1, MAPRE2, MAPRE3, MARCHF7, MARF1, MARK3, MARVELD3, MASP1, MASP2, MAT2B, MATCAP1, MATK, MAVS, MAZ, MBD2, MBD5, MBOAT2, MCC, MCEE, MCMBP, MCRS1, MCUB, MDFIC, MDH1, MDH2, MDM2, ME2, ME3, MED13, MED27, MED8, MEF2A, MEF2C, MEF2D, MEGF10, MEGF9, MET, METTL4, MFN1, MFN2, MFSD11, MGAM, MGAT2, MGAT3, MGAT4A, MGAT5, MGAT5B, MGLL, MGST1, MGST3, MICOS13, MID1, MIF, MITF, MLF2, MLIP, MLLT3, MMAA, MMGT1, MMP14, MMP9, MMS22L, MOB1B, MOCS1, MOCS2, MOGS, MON1A, MPDZ, MPG, MRAS, MRPL28, MRPL30, MRPL41, MRPL55, MRPL9, MRPS18A, MRPS6, MRTO4, MSANTD1, MSANTD4, MSH3, MSI2, MSL1, MSL2, MSN, MT3, MTAP, MTHFD1L, MTHFD2, MTM1, MTMR12, MTMR2, MTMR4, MTMR6, MTMR7, MTOR, MTR, MUC5B, MXI1, MXRA7, MYADML2, MYBPC1, MYD88, MYG1, MYH10, MYH11, MYH14, MYH7B, MYH9, MYL12A, MYL5, MYL6, MYL6B, MYL9, MYO18B, MYO6, MYT1L, MZT2B, NAA15, NAB1, NADK, NADK2, NADSYN1, NAE1, NAGA, NAMPT, NAPA, NARS1, NAT14, NAT16, NBEAL1, NCAPD3, NCBP1, NCBP2, NCDN, NCK1, NCOA1, NCOA3, NCOR1, NCR3LG1, NDNF, NDRG2, NDRG4, NDUFA1, NDUFA11, NDUFA13, NDUFA2, NDUFA6, NDUFA7, NDUFAB1, NDUFAF7, NDUFB7, NDUFB8, NDUFC2-KCTD14, NDUFS6, NDUFV1, NEB, NEBL, NECAB3, NECTIN1, NECTIN2, NEDD1, NEDD4, NEDD8, NEDD8-MDP1, NEFH, NEMF, NEMP1, NFATC1, NFATC4, NFIA, NFKB2, NFKBIA, NFKBIB, NGEF, NGFR, NIN, NIPAL2, NIT2, NLRP1, NLRP3, NMD3, NME1, NME1-NME2, NME2, NME4, NME7, NMNAT1, NMNAT2, NMT1, NOS1AP, NOS2, NOS3, NOSTRIN, NOXA1, NPAS3, NPHP3, NPIPB5, NPM2, NPNT, NPTX2, NPY1R, NR1D2, NR1H2, NR2C2, NR2F6, NR6A1, NRIP2, NRN1, NRSN1, NRSN2, NSUN3, NT5C, NT5C1B, NT5C3A, NT5C3B, NT5E, NTN3, NTRK2, NUCB1, NUCLEOLIN, NUDT12, NUDT6, NUP107, NUP133, NUP153, NUP214, NUP88, NUP98, NXF1, OAS2, OAT, OAZ1, OCA2, ODC1, ODR4, OFD1, OGDHL, OGT, OLFM1, OLFML1, OR2AK2, OR2L13, OR2L2, OR3A2, ORC2, OSBPL11, OSMR, OTUD4, OXCT1, P2RX6, P2RY1, P4HA1, P4HA2, P4HTM, PA2G4, PABPC1, PABPC4L, PADI2, PAFAH1B1, PAFAH1B2, PAFAH1B3, PAFAH2, PAIP1, PAK1, PAK2, PAK3, PAK4, PAK5, PALLD, PALS1, PANK2, PANK4, PAPOLA, PAPOLG, PAQR3, PAQR8, PARD3, PARP14, PARVG, PAWR, PAX6, PBX1, PC, PCBP2, PCCA, PCCB, PCDH10, PCDH7, PCDH8, PCF11, PCNX2, PCSK1, PCYT1A, PCYT2, PDCD6, PDE1B, PDE1C, PDE4A, PDE4C, PDE4D, PDE6B, PDE7B, PDE8A, PDE8B, PDE9A, PDGFRB, PDHA1, PDHB, PDHX, PDK4, PDLIM5, PDS5A, PDXP, PDZD9, PEBP1, PEDS1-UBE2V1, PELI3, PEX11A, PEX11G, PFAS, PFDN6, PFKFB2, PFKFB3, PFKFB4, PFKL, PFKM, PFKP, PFN1, PFN2, PGA5, PGAM1, PGAP2, PGAP3, PGK1, PGM2, PGM2L1, PGM3, PGS1, PHAX, PHB2, PHF11, PHF24, PHKA2, PHKB, PHKG1, PHKG2, PHYHIP, PI4K2A, PI4KA, PI4KB, PIGA, PIGF, PIGN, PIGQ, PIH1D1, PIK3C2A, PIK3C2B, PIK3C3, PIK3CA, PIK3CB, PIK3CG, PIK3R1, PIK3R2, PIK3R3, PIK3R5, PIN1, PIP4K2A, PIP4K2C, PIP4P2, PIP5K1B, PIP5K1C, PIPOX, PISD, PKM, PKN2, PLA2G12A, PLA2G4B, PLA2G6, PLCB1, PLCB3, PLCB4, PLCD3, PLCE1, PLCG1, PLCG2, PLCH2, PLD1, PLD2, PLD3, PLD4, PLEKHF2, PLK1, PLN, PLOD1, PLOD2, PLOD3, PLPP2, PLPP3, PLXNA1, PLXNA2, PLXNA3, PLXNA4, PLXNB1, PLXNB2, PLXNB3, PM20D2, PMM2, PNKD, PNMA3, PNMA5, PNMA6A, PNP, PNPLA2, PNPLA4, PNPLA6, PNPLA7, PODXL2, POFUT3, POGLUT3, POLD1, POLDIP2, POLE3, POLG, POLR1A, POLR1E, POLR1F, POLR2B, POLR2E, POLR2F, POLR2I, POLR2K, POLR3B, POLR3F, POLR3G, POLR3H, POMT1, POP7, POU3F2, PPARA, PPEF1, PPID, PPIP5K1, PPIP5K2, PPP1CB, PPP1CC, PPP1R12A, PPP1R12C, PPP1R1A, PPP1R1B, PPP1R1C, PPP1R3B, PPP1R3E, PPP1R3F, PPP2CA, PPP2R1A, PPP2R1B, PPP2R2A, PPP2R2B, PPP2R2C, PPP2R5A, PPP2R5E, PPP3CB, PPP3R1, PPT2, PRDM1, PRDM2, PRDM6, PRDX2, PRDX5, PRELID1, PRELP, PREX1, PREX2, PRICKLE2, PRKAA1, PRKAA2, PRKAB1, PRKAB2, PRKACA, PRKACB, PRKAG1, PRKAR1B, PRKCB, PRKCE, PRKCG, PRKCQ, PRKCZ, PRKD3, PRKG1, PRKRIP1, PRMT1, PRMT2, PRMT8, PRPF6, PRPS1, PRSS55, PRTG, PSAP, PSG11, PSG6, PSMA3, PSMA7, PSMB1, PSMC3, PSMC5, PSMD11, PSMD3, PSMD4, PSMD8, PSME3, PSME3IP1, PSPH, PTAFR, PTBP3, PTCD1, PTCH1, PTCH2, PTDSS2, PTEN, PTGES2, PTGES3, PTGES3L-AARSD1, PTGS1, PTK2, PTK2B, PTPA, PTPN11, PTPN21, PTPN5, PTPN7, PTPRB, PTPRN, PTPRZ1, PTS, PURA, PVR, PXN, PYCR2, PYCR3, PYGB, PYGL, PYGM, PYGO1, QARS1, QDPR, QSER1, QSOX1, QSOX2, RAB15, RAB21, RAB31, RAB37, RAB3A, RABEPK, RAC1, RACK1, RAD50, RALGDS, RAN, RANBP2, RANBP3L, RANGAP1, RAP1A, RAP1B, RAPGEF1, RAPGEF2, RAPGEF3, RAPGEF4, RAPGEF5, RARS1, RARS2, RASA2, RASD1, RASGEF1A, RASGRF1, RASGRF2, RASGRP4, RASL10A, RASSF3, RASSF8, RAVER2, RB1, RB1CC1, RBBP8, RBL2, RBM10, RBM12B, RBMX2, RC3H1, RDH11, RELA, RELL2, RELN, RESF1, REST, RET, RETSAT, REV3L, RFTN2, RFX5, RFX7, RGL2, RGMB, RGPD2, RGPD4, RGPD5, RGPD8, RGS2, RHBDD2, RHBDL1, RHEB, RHOA, RHOBTB3, RICTOR, RIDA, RIIAD1, RIMOC1, RIMS1, RIMS2, RIMS3, RIPOR3, RITA1, RMND5A, RNF103, RNF112, RNF114, RNF130, RNF152, RNF169, RNF181, RNF187, RNF215, RNF31, RNPS1, ROBO2, ROCK1, ROCK2, ROMO1, ROS1, RPE, RPH3A, RPRM, RPS6KA1, RPS6KA4, RPS6KA6, RPS6KB1, RPS6KB2, RPTOR, RRM1, RRM2B, RTL1, RTL8C, RTL9, RTP1, RUNX1, RUNX1T1, RUSF1, RXRB, S100B, SAMD14, SAMD9, SAMD9L, SAP18, SAR1A, SARDH, SARS1, SAT1, SATB2, SBF2, SC5D, SCAF11, SCAMP5, SCFD2, SCG2, SCLT1, SCN1B, SCN3B, SCP2, SCRN1, SCRN2, SDCCAG8, SDHA, SDHAF1, SDHB, SDHD, SDSL, SEC23A, SEC24A, SEC24B, SEC24C, SEC24D, SEC31A, SEC31B, SELENOI, SEMA4F, SENP6, SEPTIN2, SEPTIN3, SERGEF, SESN1, SESN3, SETD1A, SETD3, SETD6, SETDB2, SEZ6L, SEZ6L2, SF3B3, SFMBT2, SFT2D2, SGK1, SGK2, SGK3, SGMS2, SGPP1, SH2B1, SH2D5, SH3BP1, SH3BP2, SH3BP5L, SH3GLB1, SHANK1, SHANK2, SHC1, SHC2, SHC4, SHD, SHF, SHISA9, SHMT2, SHOC2, SHROOM1, SHROOM2, SHROOM4, SIPA1, SIPA1L1, SIRAL1, SIRT1, SIRT5, SKA2, SLC12A5, SLC16A9, SLC18B1, SLC1A3, SLC1A6, SLC22A9, SLC25A11, SLC25A16, SLC25A20, SLC25A26, SLC25A3, SLC25A45, SLC2A12, SLC30A7, SLC32A1, SLC33A2, SLC35E4, SLC35F5, SLC35G2, SLC39A12, SLC39A3, SLC40A1, SLC41A1, SLC4A4, SLC52A1, SLC5A2, SLC66A2, SLC6A17, SLC7A11, SLC9A1, SLC9A9, SLCO3A1, SLITRK1, SMAD2, SMAD4, SMAD5, SMAD6, SMAP2, SMC5, SMG1, SMG5, SMG6, SMG7, SMIM10L2A, SMIM10L2B, SMIM18, SMNDC1, SMO, SMOX, SMPD3, SMPD4, SMURF1, SNAP23, SNAP25, SNAP47, SNCB, SNRNP25, SNRNP48, SNTB1, SNTG2, SNX15, SNX17, SNX18, SNX27, SOAT1, SOCS3, SOCS4, SORCS1, SORT1, SOS1, SOS2, SOWAHB, SOX2, SOX6, SP1, SPAG16, SPARC, SPARCL1, SPCS1, SPEN, SPG11, SPHK2, SPI1, SPOCK1, SPON2, SPPL2A, SPPL3, SPR, SPTAN1, SPTLC3, SPX, SQSTM1, SRC, SRGAP3, SRPRA, SRSF1, SRSF10, SRSF2, SRSF6, SRSF7, SSH1, SSH2, SSH3, SST, SSX2IP, ST3GAL2, ST3GAL3, ST3GAL5, ST6GALNAC3, ST6GALNAC6, ST8SIA4, ST8SIA6, STAG1, STAT1, STAT3, STAT4, STAT5A, STAT5B, STAT6, STING1, STIP1, STK17B, STK3, STK33, STK38, STMN4, STOML1, STOX1, STX1A, STX1B, STX3, STXBP1, SUCLA2, SUCLG1, SUCLG2, SUFU, SUGT1, SULT1C4, SUMO1, SUMO2, SUPT20H, SUPT3H, SUSD6, SUV39H2, SWAP70, SYCP3, SYK, SYN1, SYNE2, SYNJ1, SYNJ2, SYT12, SYT5, TAB1, TAC1, TAFAZZIN, TAMALIN, TANC2, TANK, TAS2R5, TASOR2, TASP1, TBC1D30, TBC1D31, TBCB, TBK1, TBL1XR1, TBX3, TBXAS1, TCF7, TCF7L2, TCP11L1, TDO2, TEAD1, TEAD2, TEK, TELO2, TENM2, TENT4B, TESC, TGFB1, TGFB2, TGFBR1, TGFBR2, TGFBR3, TGFBR3L, TGOLN2, THAP10, THAP2, THBS1, THOC1, THOC2, THOC5, THOC7, THOP1, THRB, THTPA, THY1, TIMELESS, TIMM13, TIMP2, TIMP3, TJP1, TJP2, TJP3, TKFC, TKT, TLN1, TLN2, TLR4, TLR7, TLR9, TMA7, TMED10, TMEM100, TMEM123, TMEM130, TMEM132D, TMEM141, TMEM151A, TMEM156, TMEM170A, TMEM191C, TMEM209, TMEM222, TMEM25, TMEM268, TMEM45A, TMEM47, TMEM59L, TMEM64, TMEM86B, TMEM9, TMF1, TMOD3, TMSB10, TMSB4X, TMT1A, TNFRSF10A, TNFRSF10B, TNFRSF10D, TNFRSF14, TNFRSF1A, TNFSF10, TNRC6B, TOB1, TOB2, TOP1, TOPBP1, TP53INP1, TPI1, TPM2, TPM4, TPP1, TRAF2, TRAF3, TRAF6, TRAK2, TRAP1, TRAPPC2L, TRAPPC4, TRAPPC5, TRDN, TRIM34, TRIM45, TRIM6-TRIM34, TRIM69, TRIP4, TRMT112, TRMT13, TRPC1, TRPS1, TRUB2, TSC1, TSC2, TSPAN7, TSR2, TUBA1A, TUBA1B, TUBA1C, TUBA4A, TUBA8, TUBB, TUBB2A, TUBB2B, TUBB3, TUBB4A, TUBB6, TUBGCP4, TUG1, TUT4, TWF2, TXN, TXNL4A, TYK2, TYMP, TYMS, TYW3, U2SURP, UBE2I, UBE2R2, UBE2V1, UBE2Z, UBN1, UBN2, UBQLN2, UBQLN4, UBXN2A, UBXN2B, UBXN6, UBXN7, UCK2, UCKL1, UGCG, UGGT1, UGP2, UGT8, UNC119B, UNC13A, UNC5A, UNC5B, UNC5C, UNC5D, UNC79, UNC80, UPB1, UPF1, UQCC4, UQCR10, UQCR11, URGCP, USF1, USP22, USP3, USP43, USP5, USP53, UTRN, VASP, VAV1, VCAN, VCL, VEGFA, VGF, VMA12, VPS16, VPS18, VPS25, VPS39, VPS4A, VWA5B2, VWA8, WAC, WASF1, WASF2, WASF3, WASL, WBP11, WBP1L, WDFY3, WDR11, WDR37, WDR49, WDR62, WDR74, WDR88, WFIKKN1, WIPF3, WIPI2, WNT10B, WNT2, WSCD2, WWP1, WWTR1, XBP1, XIAP, XPO1, XPOT, YAP1, YBX3, YES1, YJEFN3, YWHAB, YWHAE, YWHAG, YWHAH, YWHAQ, YWHAZ, YY1, ZAP70, ZBED6, ZBTB22, ZBTB38, ZBTB47, ZC3H11A, ZC3H12B, ZC3H12C, ZC4H2, ZDHHC23, ZFAND4, ZFC3H1, ZFP3, ZFP36L1, ZFPM2, ZFTA, ZFX, ZFYVE16, ZFYVE9, ZHX1, ZIM2, ZMYM4, ZMYM5, ZNF28, ZNF320, ZNF385B, ZNF398, ZNF410, ZNF471, ZNF48, ZNF490, ZNF507, ZNF518B, ZNF551, ZNF561, ZNF586, ZNF622, ZNF701, ZNF704, ZNF706, ZNF710, ZNF730, ZNF766, ZNF81, ZNF813, ZNF816, ZNF846, ZNF853, ZSCAN30, ZYX
